Paper: PMC8265646
Source: Rummagene, which extracts columns of genes from supplementary tables. Genes are given as human symbols even where the study used another organism, and not in the table's order.

Column: msphere.00311-21-st003.docx-0-Unnamed_0
Genes (6): IL6 CXCL10 CCL2 IL2 IL17A IL10
